Paper: PMC9334849 (part 5 of 6)
Source: Rummagene, which extracts columns of genes from supplementary tables. Genes are given as human symbols even where the study used another organism, and not in the table's order.

Column: Table_3.xlsx-subcutaneous_adipose_tissue-E20_VS_D1
Caption: FDR <0.05 and log2|FC|>1. All the DEGs between different development stages are shown in **Supplementary Table S3**  DEGs list  Click here for additional data file
Genes (1493): TGFBI, GLCE, TGM3, EFHD2, TOR4A, KPNA2, STAT1, CTSC, GEM, TESC, SENP1, SLCO2B1, KIF18B, RALA, BUB1, ZMYND10, ADA2, GSTA3, NAGA, TCIM, CCNF, DENND6B, TACC3, UTP23, ABCA5, RIPPLY3, ATP8B3, FBXO5, WWC2, IFNAR1, PPP1R17, CHTF18, TTYH2, FANCL, ADSS2, DEPDC1, CAPN3, CEP76, STK17A, SEMA6B, NCAPD3, CYP26B1, ITSN2, DCLK1, TUBB1, THSD4, ZMYM3, RBM43, NPRL3, RFTN2, CNN1, CYBB, FBN1, TTC31, RAMP3, PLEKHA7, CDA, NCKAP1L, TK1, NCKIPSD, CD48, HOXB8, RASGRP3, SLC4A1, TIPE3, ALG8, LMX1B, TMEM268, BIN2, EPHA2, NFATC2, ZNF362, LPXN, TMEM68, F13A1, IGSF6, RANBP10, ARID1B, PSTPIP1, LPP, ANO1, NTRK2, CD40, FKBP6, SH2D3C, VAV3, HAGHL, ENGASE, RBMS2, HIP1R, CADM1, COL6A2, CALCRL, AGT, RFC1, STIL, SLC26A11, AGRN, EDN1, CDK5RAP1, SLC45A4, MCF2L2, SORBS2, IL17RA, TMEM154, CCL4, NCF1, GIPC2, SPECC1L, ABCC8, IRAG1, SLC1A1, TSEN54, ADGRF5, ITPK1, GRK3, ZC3H7B, NECAB3, IQGAP3, CTSS, CTSD, PTGES3, MEX3D, SCRT2, NPL, DRAM1, UROS, SDC3, PTGS2, ARHGEF16, RSRP1, SLC2A5, CENPE, EMC6, ADAMTS14, PLAT, STIM1, KAZN, IL18R1, EEF1D, OSBPL7, LY96, DIPK2B, RGS14, TBXAS1, RPS6KL1, ACTA2, SUV39H1, COLEC10, GDA, MRNIP, SLC25A37, STK10, TSHZ1, TAPBP, HTR7, RFWD3, DOCK9, GSTO1, GYS1, S1PR2, ACE, KLHL6, CTSH, VNN1, CDC45, TNFRSF6B, FUT7, LDHA, PRR11, PRKCB, SNCA, FBXO39, HAO2, IKBKE, G2E3, SH3GL3, CLDN19, DOCK8, MYH9, ZDHHC12, ACKR2, OMA1, ADD2, MYOC, MLKL, FZD9, SOWAHC, CDC20, AURKA, MPZ, COL28A1, VRK2, TMEM106C, GLYCTK, SLC46A2, ZNF703, FAM13A, CLSTN3, FCHSD2, STOML1, TPX2, SLC11A1, NAALAD2, TNFRSF25, RGS18, HOXB4, DMGDH, CTTNBP2NL, C3orf18, IL1RAP, TMEM245, TNNC1, ASXL1, BCO1, OSBPL3, ADNP2, MYO9A, ZC3HAV1, KLHL27, PAK4, DES, CD180, ZDHHC18, YJU2B, PLA2R1, MCM4, ZFPM1, CD28, COBLL1, ADTRP, KIF18A, ECM2, PLCB2, TBXA2R, EPHA4, GCNT1, ZDHHC13, RASIP1, GALC, RNASE4, PYURF, ADORA2A, SOX18, ADAT1, TICRR, MAPK13, BUB1B, ADAR, ARID3B, TNS2, ZNF710, PTGER2, ATP8A1, ECE1, IGFBP2, MYO1A, NPC2, GPATCH8, BST1, MYO7A, ACOT13, ECT2, LAMA4, TCEA3, IL16, IGF2BP1, APBA3, MAP2K3, GCNT4, AGPAT3, SMOC1, TMEM204, NFIL3, S1PR1, PLPP7, CHD7, SPIDR, RPS6, NCF2, CASP10, ACSL5, ATP13A2, GGT5, HPSE, ACOT7, CSF2RA, GAB3, NCAPG, CAMK2B, ACKR5, TSPAN32, CYP17A1, MCM10, RWDD3, CSTA, GFI1B, FOXG1, S100A16, TET2, DUSP5, HGF, MGAT5B, MFSD2B, BMP2, P2RX7, ORAI1, LTF, HMMR, TTC14, NETO2, TCIRG1, CENPH, LENG8, NECAP2, CKAP2, NEURL1, CSF1R, MANSC1, CHMP4C, LIPA, PHACTR3, RGS3, MX1, SOCS2, PARP12, ARHGAP25, KCNAB2, UGT8, STX17, SSRP1, RNPEP, MAP3K21, ARAP2, TGM4, PATL2, ONECUT3, BLVRA, NR2F2, HCK, SRGAP1, RIF1, TIAM2, FOXM1, SHKBP1, CASKIN2, PANX3, SLC46A1, RRAD, PRDM15, HOXB2, WDCP, SPNS3, RHBG, ID1, HES4, CTNNBIP1, CLCN7, SYNJ2, OSBPL11, ANKRD13B, KYAT1, SAP30L, PAPSS2, NDC80, ADGRG1, STC1, HEXB, SLC14A1, ITGA4, DISP3, OPTC, APBB1IP, NMNAT3, CDC34, ITPRID2, NTRK3, C1orf159, OCLN, RHPN1, PRR5, LAMA3, RAD54L2, CAPN15, ANKRD11, SGCG, KIF11, ITGA6, TNNC2, IFI30, ENTPD1, PRSS23, GATA6, SEMA3G, WWP2, FITM2, HIVEP3, SRI, SYNPO, RUNX1, PLEKHO1, LZTR1, TRIM2, ARHGDIB, CXCR1, MFSD12, ITGB3BP, H6PD, RHOH, ABLIM3, ANGPTL5, ACP2, RNF213, MMP28, PHF11, XKR4, PAN2, FBXL18, PLEKHM1, SOX10, CCR2, KDM2A, MAPK11, MPRIP, C1R, DUSP6, CKS1B, CPZ, CRISPLD2, SYDE1, MITD1, CXCL14, ENTPD3, NRIP1, IRF8, RASSF2, MECOM, HOXA2, LRRN4, SYNE3, P2RX1, SLC16A1, YPEL1, SEMA6C, SRRM1, MAPKAPK3, TICAM1, AFAP1L1, STAU1, ASPN, INSRR, CNP, CDK5R1, SNX11, CDK18, MALL, ABCC5, LGR5, CENATAC, ELMO3, CMTR1, EMID1, TLR4, ABLIM2, RBL1, BACH1, PXK, IL15, TRANK1, KLHL3, STOML3, STC2, FAM161B, ARHGAP27, SCG5, MSANTD2, LSS, IL20RA, SSH2, MMP1, ALOX5AP, BCL2A1, SUCNR1, DAPP1, RHBDF2, CITED2, IQGAP2, CALCR, NALCN, SLC8A1, SQSTM1, FMNL1, MFNG, SEPTIN12, CCNA2, TFRC, INCENP, UNC5B, LBH, GDF11, RNASE6, SLX4IP, GPX7, SOX13, PCDH18, FOXP4, PTAFR, EFR3B, PTPRE, ATP6V1C2, NT5C2, CYP2D6, IL1RAPL2, SMC2, NMI, USP44, EFNB2, PLK1, NCF4, ETV5, CXCL8, HELB, TMOD4, MMP9, ELK3, PHTF2, SLC29A3, HEY1, RASL12, ZNFX1, ARAP3, C3, PSTPIP2, CACNA2D1, ACOT8, BBS4, GXYLT1, SLC12A7, ARHGAP26, JAG1, ETV7, FYB1, RFX2, TMEM71, TBC1D13, TSPAN4, DGAT2, GTSE1, ARHGAP11A, CALHM2, CASP9, TMEM39B, SRD5A3, OGFR, BBS2, PLXNC1, MEOX2, SLC43A3, PER3, C3AR1, ARHGAP30, CENPN, SAMHD1, EDNRB, TINAGL1, CD1B, E2F8, NUF2, USP49, AQP3, CENPT, LIMK1, GRAMD1B, LARGE2, RFFL, AGBL5, PPIL3, UNC93B1, COXFA4L3, MSH4, HMOX1, PLA2G4A, HOXB3, TERF2, PMP2, NOAZFP, SPI1, LYPD1, FGFRL1, SMAP2, RUNX1T1, UST, CHCHD10, GNAO1, CDC25B, PPP2R2C, CHAF1B, COMT, P2RY1, BOC, PPIC, STK11IP, WFDC1, THEMIS2, DNASE2B, TBC1D1, KRT7, F10, SREBF2, GBE1, CLK1, RXFP1, IFI6, ARPC1B, TLR7, ALOX5, TMC7, ASPM, CLCN5, KCNJ2, CLK4, CD93, ESPL1, PLAU, ZBTB25, GRIN3A, CFD, FBN3, KRT15, CLSTN2, C7, UBE2T, TNFRSF1B, NDE1, ASAP2, OTULINL, SASH3, KCNK5, ATP10D, STAB1, C1QC, LYN, B3GALNT1, DDIT4, FGD4, ITGB3, DPT, BCL6, ST6GAL1, SPRY4, TNFAIP8, FN1, NEMP1, GSDMA, PLEK, SUSD1, ACER2, ADAP2, LRMDA, PLEKHG5, KCNQ4, ETV1, KCNQ1, LGALS2, LRRC8D, P2RX4, MICALL1, ME1, CHIC1, DENND3, DGKA, ANLN, IRF7, TUT4, RHOJ, ZDHHC4, REEP2, ACP5, TIMM10, HOOK3, CABLES1, ASPG, DDX42, ACSBG2, CMPK2, CASP7, NBEAL2, UHRF1, CD14, TOP3A, DLK2, RSPO4, BLNK, EIF4E3, EIF2AK2, TMPRSS13, GPR137B, NOS3, LIPC, TNFRSF10B, GBGT1, ZFC3H1, SH3BP2, BIRC5, VSIG4, CD80, CNTNAP1, FOS, TRIM24, MYO1F, FGD5, ARHGEF28, LFNG, CCNJ, PRKAR2B, DDX17, LRRC8A, CYTIP, SEPTIN4, EVA1C, GCG, PIK3CD, BCAS1, COTL1, PROCR, KNSTRN, ICA1, KHDC4, ARHGEF9, TNNI2, RNF122, CBL, PCDHAC1, HYLS1, RNF169, CSRNP2, PIAS1, ERMP1, MEF2D, UCKL1, MAOA, SLC41A1, DDX55, ATXN7L1, INTS9, ATP1B4, CHODL, FHOD1, RSPO2, MIIP, PLIN2, STX10, STEAP3, RGS5, FNDC3A, G6PC1, PAFAH2, AMN1, PARP9, ID3, P2RY13, SLC68A1, CARD9, DENND2D, SLBP, CLIC2, RPL37A, DPP4, GM2A, PIK3AP1, DSCC1, TFAP4, TMEM119, TMEM26, HLX, SYNGR3, FRMD4A, IL4I1, PLK2, NBN, CDH5, MYOZ3, ARHGAP45, MYH11, CARD11, UTRN, TOP2A, CSF3R, RBBP8, PLAGL2, SIN3A, PIAS4, RGS4, PPM1J, CD200, RNFT2, GGA3, GPD1, MCFD2, GALK1, CENPF, SMCHD1, F8, REM1, MYLK3, EVI2A, TIMD4, HS3ST1, NFKBIE, PLD1, TRIQK, SLC23A2, SERPINB1, WASF3, BMPER, TPGS2, KIF4A, WDR59, DOK1, LMNB1, SIPA1, APAF1, NHSL2, CCND3, PDGFRB, ATP6V0D1, KLHL18, ASPHD2, LRRK1, ASIC4, PRNP, TRAFD1, E2F4, EHMT1, GPR62, SYNM, EP400, NMT1, AP4B1, SLC60A1, METTL27, GJC1, CNTRL, PIK3C2B, TMEM168, KIAA0513, ZNF821, TAL1, CENPO, CPN2, KMT2D, C1QB, MBP, INPP5D, CPEB2, RIN3, TAGLN, THEM4, PIK3R5, SLC2A6, CRPPA, SORL1, KCNC2, JADE2, SEC14L1, FABP7, PHF2, CENPI, ST8SIA2, RASGRP1, GPR65, HIF3A, CD164L2, ISYNA1, PCGF1, PIM1, BMF, ATP6V0D2, CD83, ABCG2, SMARCD1, BTBD8, P2RY6, CMKLR1, IL13RA1, IER5L, ATP1B1, SCPEP1, TMEM86A, PTGR1, BCL2L11, LIFR, SOST, B3GNT4, NFKB2, ANAPC16, MYLK, HLF, PYGB, ST3GAL1, JAG2, KIF15, MCM3, NMRK2, SH2B3, C1QA, PCOLCE, DIXDC1, LMO2, P2RY8, STXBP1, SATB1, KIF2C, NPTX1, PRMT7, CASP2, CYB561A3, TSPAN18, GABPB2, SEMA3F, RFTN1, TXNRD1, MFAP5, TAB1, MECR, SRC, SLC9A7, KMT2E, ZNF395, PLCG2, SLC46A3, FAM117A, KIF23, TRIM33, MAP4K5, TNC, FKBP15, CYTH4, TNFAIP3, TGIF2, BORA, AK1, GAS2L3, LCP2, OTUD4, DUSP16, FSD1, RGS9, PON2, EFNA2, MARCO, SLC44A2, ZBTB48, SLCO2A1, NAPB, ALDH3A2, MTFR2, BAHCC1, SLC36A1, MST1, TM7SF2, IRAG2, LIG1, WNT16, ASXL2, SHROOM4, NRROS, TBX2, ZNF687, WDFY2, ANK1, ADRA2A, GATD1, ACAP1, CTSB, SLC66A1, HCLS1, HEYL, IGSF1, SULF1, SNAP91, SBNO2, PPP6R2, GPR20, ZDHHC7, AMY2A, DENND2B, NOL4L, PLA2G7, SPC25, FERMT1, TGFB1, VGLL4, PDLIM1, MAD2L1, B2M, NPR3, DTX3L, TM7SF3, STAT2, IRF5, PNPLA6, CDK1, NREP, HACD4, MAFG, UNC13D, KDR, SPDL1, MGARP, ENTPD2, GALNS, CDH2, RTN1, SORCS2, ST8SIA4, NEFL, VOPP1, RBPMS2, PLEKHA5, LCAT, NCAPD2, RASGEF1B, SZT2, RAC2, LPCAT3, GAN, AQP1, PTN, CNDP2, CACUL1, CCNB2, SAXO6, FAS, SLC4A7, MCOLN1, ANPEP, MTSS1, RAD51D, IFIH1, CD9, PLEKHA6, CCM2L, ANKS1A, ATF3, GPR183, PUSL1, CCDC80, TTC8, CNOT10, DPP9, NFKBIZ, SLC4A11, FBH1, TFPI2, C1S, NTN4, SLC15A2, BTK, HOXB6, B3GNT5, GLE1, LDB3, GPR34, TPPP3, PTK2B, SUGP1, CFTR, TSPAN13, SLC35B4, CCNB3, PIAS3, PRIMPOL, ADAM33, TYK2, ABCC6, CDCA3, RNF44, PLIN4, LAMA5, TTYH3, CCDC88C, PRIMA1, P2RX5, LGALS3, FHL5, ABITRAM, ITGA2B, PDGFB, PLP1, SLC37A2, HSPG2, NARF, CDC42EP3, RNASEL, ZNF366, SGSH, MAFB, SLCO3A1, TJP3, ADPRM, RACGAP1, NUP210, KAT7, CCM2, DOCK11, ZNF414, SLC7A5, SUSD4, DHX58, VEGFC, TLNRD1, SMPD4, PALMD, RBM5, ST14, RIPOR1, NLRC5, RASSF5, DLL1, NUSAP1, SOAT1, CNR1, PDE9A, MLF1, CCR5, NPTX2, PLCXD1, EPB42, TRIM25, MGAT4C, EPAS1, ABCC9, SEMA4C, FOXK2, TMEM47, DLGAP5, PLEKHA2, NEK2, PMAIP1, SCARB1, MGME1, MAST3, TESK2, LRR1, BLK, NEK8, MCM5, LYPD6, SLC49A3, NPNT, PARVB, TMEFF2, DCX, ALDH1L2, DNMT1, TRADD, CENPW, MDFI, ANKRD10, CHD2, NEURL1B, GSE1, PPP1R3B, CLK2, SOX8, HJURP, ADRA1B, KCNH2, ARHGEF10L, SLC9A5, RASD1, ZBTB8B, LOXL1, AOAH, PDLIM5, NOTCH1, SLA, FLI1, SMC4, STARD5, IKZF1, ALDOB, CLEC3A, WDR90, ITGA7, KCNK1, RNF208, DOCK3, LIMD2, GJA4, ZCCHC14, FMNL3, PGRMC1, CCN5, IPMK, PTTG2, ASAP1, DEF6, PIK3R6, RERGL, HDAC7, SMIM3, FBP1, IL33R, PHLDB1, ERAP1, MAP1A, AGTR2, FAM149A, KDM1B, TTLL1, MCAM, PTGDR, ASB6, LITAF, PCBP4, SPRY3, INTS6, LRCH1, MERTK, GUSB, PKN1, ACTG2, RHOG, RASAL2, ZC3H11A, ARHGAP19, HCFC2, PODXL, RASL11A, KCTD12, MAD2L1BP, PIK3R1, GASK1B, WRNIP1, LRRC8C, TSPAN2, DDHD1, FDFT1, HEPH, GNAI2, ARRDC2, HES6, TNRC6C, GRK2, SH3BP4, IFI35, ZBTB39, RUNDC3A, SMC6, GLCCI1, FLT4, TBX3, ITPRIP, C1orf216, SNAI1, LIMK2, GFRA4, LMO7, EVL, FILIP1, TUB, PGAP3, MAP1B, RAP1GAP2, ADRA2B, MAPT, FCRL4, GCH1, ABI3, MAP3K14, NMRK1, REEP6, MELK, CYTH1, EZH2, MRRF, REEP4, ATP1A1, SYK, PITX2, ANKRD9, FAM234B, TENT5C, ITGB5, TMEM140, UPP2, RAB3C, EXOC6, CASTOR1, CAPN10, TCF15, ENPP2, PI15, ITGB2, DNAJA1, MGST2, EOGT, RFX5, STK39, BTG2, TNNT3, PRKX, AMPD3, DDX11, TGFBR2, HPD, CXCR4, HSPA8, LMOD1, TIE1, TMEM123, CALM2, IDH1, GHDC, GJA5, PLA1A, AP2B1, ADAMTSL5, IFITM3, ELOVL7, GPRIN3, IFITM5, SNX19, FRMD4B, PFKL, PTPN6, ACOD1, TEX9, ARSA, ITPKA, RBM47, ASPA, MATN2, MMD2, HYAL3, NCAPH, PRCP, CYP4V2, TAF4, TLR3, DDHD2, TERF1, ABR, RNF144A, FAM110D, PHTF1, TTK, ZNF341, CREG2, SNTA1, IL10RA, TSPO2, DAGLA, ARRDC1, GATA2, BCORL1, RGMA, AMPD2, GMIP, GRIK1, POLR1B, PLXNA2, CGAS, CYP3A4, AKR1D1, MYLIP, DOCK2, ATP2B1, RAB31, PYCR1, XIAP, MYCT1, CREBRF, DGLUCY, HELZ2, ABHD17C, TIPE1, PNPLA3, ATP2A3, TRAF3IP3, MCF2L, PTPRC, ZNF142, CDKN1A, IL6R, GINS1, GCNT7, TAPBPL, FES, IRF1, SLC37A1, UNK, SWAP70, BUD13, MC5R, GPR137C, RDH11, TNFRSF21, ITGA3, NADK2, ACVRL1, FLT1, INHBB, CHTF8, NKAIN4, RHAG, EYA4, VSTM2B, RUBCN, LIN7A, RCSD1, MCM2, ARHGAP15, SYNJ1, RNPC3, MGAT4A, EMX2, DCLK3, FGR, STING1, SLC27A1, WFIKKN2, HOXB5, RCAN2, LPAR4, RANBP3L, SNX22, SLC16A6, PPP1R1A, CPED1, KIAA0753, TIAM1, NPC1, IGHMBP2, SKA3, LHX6, TNFRSF11A, PFKFB2, TEC, PDIK1L, ARHGEF39, HOXB7, ABHD3, SOX17, CAPN1, PARVG, NINJ1, ENTPD7, RGS10, HOXA3, PRKCZ, TEK, VWF, CTNNAL1, ADGRG6, FBN2, UBE2C, ENG, SLC2A9, CCNL2, CDC42BPA, TP63, C4A, CD44, HERC3, SUN2, DALRD3, MAP3K6, MAN2A2, DHH, SDK1, FECH, TTC17, ARL4C, RSAD2, LCP1, PIGY, CDK2, MYD88, MLH1, HNMT, TMEM229B, DGKD, ENO2, ACSF2, ANO8, LAPTM5, LRFN5, LUC7L3, THRB, SLC16A3

Column: Table_3.xlsx-subcutaneous_adipose_tissue-D1_VS_D9
Caption: FDR <0.05 and log2|FC|>1. All the DEGs between different development stages are shown in **Supplementary Table S3**  DEGs list  Click here for additional data file
Genes (652): CERS6, SLBP, HPGD, ZFPM1, LIPC, GCNT4, BBOX1, GDA, SULF1, RASSF2, CAMKK1, FRMD4A, ANLN, BTK, PIGY, BASP1, NT5M, CYP11A1, DLGAP5, GPR20, MFSD2B, ARHGAP19, SOX18, ADH1C, PLA2G4A, AURKA, MCRIP2, NRROS, INSRR, LCP1, MYO1C, HMOX1, PKIG, KIF4A, OCM2, PCBD1, TSPAN2, ZFAND2A, VEGFD, LCP2, ANGPTL5, CAPN3, CYP2D6, EZH2, SEMA3F, PIK3R5, IL18R1, ST14, FN1, APOBEC2, MST1R, F3, PBK, SLC25A47, ZC3HAV1, NHERF1, PLEK, SEPTIN11, SIRPA, SLC4A4, FES, PRKCB, PARM1, ITGBL1, ARPC1B, SBF1, RASL11B, NT5DC4, TTYH2, SERPINB1, MERTK, SRGAP1, CTHRC1, UCK2, COL20A1, AGTR1, DGAT2, CENPW, NR1D1, COL14A1, UPP2, SEPTIN8, BORA, TACR1, RASL11A, F5, IRF5, FAM89A, PTPRE, TSPAN32, COLEC10, EZR, GSTA3, TGFB1, TMSB15B, IGSF1, SLX4IP, CCN2, TP53I11, APOC3, RFX5, HSP90AA1, IFIH1, VSIG4, PER3, ETV7, E2F3, LIG1, COTL1, ACTA2, NRXN1, CTSD, SLC11A1, MYOZ3, TOM1L1, GYS1, LPXN, GGT5, SEMA3G, OPTC, COL4A2, AQP9, P2RX1, YAF2, ASAP1, KCNQ4, NCF1, PARP12, CNN1, BUB1, RHBDF2, COXFA4L3, UNC93B1, BMP7, ITGA2B, EHHADH, GLT8D2, ANXA6, CORO2B, TNNT3, STK10, C1QC, ACSL1, NDC80, ADIPOQ, CHTF8, PDE4B, COMT, RRM1, TSPAN8, LMF2, SHISA5, SLC16A3, SNCAIP, HEYL, CXXC5, CYTH1, COL1A2, DDR2, ONECUT3, ATP6V0D2, MST1, STEAP3, ADAMTS2, RNASE4, GATA6, NCAPD3, CCNB3, MMP13, ADAMTS8, HCLS1, UPP1, ADAMTS10, LOXL2, GFRA2, NPTX1, TPX2, PYCR1, ADAMTS4, COL5A1, ESPL1, SCTR, CASP10, SUSD1, ICA1, NUF2, PLEKHG5, IFI35, RHOB, GMIP, MAP3K6, SCD, TGM4, NCAPH2, ITGB3, TRIM63, ANGPT4, S100A16, LUZP2, NELL2, QPCT, CSF3R, CHCHD10, BIN2, DHX58, EPHA2, ID1, ANKRD13B, ADGRF5, AOAH, CKS1B, LYZ, PDLIM1, EFNA2, SMC2, GCH1, PCDH1, LAMA5, STOM, ITGA8, ETNPPL, LUM, CPZ, SLC7A5, IRF7, GJC2, PLK1, LAMB1, NCAPD2, S100A9, RAD51, IFI6, AKR1A1, MECOM, SLCO3A1, NR1D2, COL8A1, TLR4, C1QTNF6, CXCR1, LDHA, APOLD1, RNF213, STAT2, IL4I1, PLCD3, NMI, CDK2, SLC7A3, MCM10, SLIT3, MAP3K8, GJA5, JAG2, LCAT, TUBB, LMNB1, IKBKE, MYLK, MX1, C1QA, GINS2, CNTNAP1, TNMD, ARHGEF39, MTHFD2, ANGPT2, GAS2, ADAP2, MYOC, SHISA2, GMPPA, DBNDD2, TAPBPL, SPC25, TPPP, NOG, NRARP, CDK5RAP1, OLFML2A, GTSE1, MCM4, SUV39H1, CLDN1, PODXL, SPRY3, RACGAP1, LPP, COL6A3, KCNJ2, CYP26B1, NTRK3, PTK2B, NR5A2, TRIM25, PMEPA1, TIMP4, NCF4, TTC31, FOXG1, LTBP1, PLXNC1, RTN1, RGS14, OLFM1, FNDC1, RHOG, THRB, EVL, CRP, BLNK, RETREG1, C1QB, GSDMA, MCTP1, CLIP2, PLOD1, CSF2RA, TCIRG1, ACVRL1, MGST2, DES, FAM107B, BMAL1, DUS2, FBN3, TUBA1B, RSPO4, TENT5B, MFAP2, PIK3C2B, PDLIM7, CLSTN3, CNP, PFKFB3, CDK18, CRTAC1, CXCL8, COL4A1, NCF2, ZNFX1, ALOX5AP, BIRC5, ASPN, CHRD, PRR5, YJU2B, MEGF10, PPP1R1A, P2RY13, LTF, STC1, SOX17, PCBP4, CMYA5, ADA2, MCM3, RNASE6, GFI1B, LBH, DDAH1, PLEKHN1, PCOLCE2, IRF1, SH3PXD2A, PYURF, TRIL, LOXL1, KIF2C, ARHGEF17, ALPL, CRISPLD2, CYBB, MECR, MYL9, CDK1, FANCI, TNNI2, ERAP1, IYD, TTYH3, PTGER4, PRDM8, CD93, IFIT5, ACTG2, MYH11, TESC, ATP8B3, DOK2, DLL4, DAPP1, TARP, CCNA2, ENG, CARD9, SLC44A2, CDC20, CD9, MYO1F, CIDEA, NUP210, SDC1, GALC, STAT1, COQ8B, BDKRB1, NECAP2, COL6A1, RFESD, MMP9, C1S, KNSTRN, HBE1, TERF1, RAP1GAP2, MCM5, TUBA1C, FSCN1, AQP1, DCTD, SEMA4C, PRR11, CCNB2, C3, ICOS, MAPK11, ACKR4, CNN2, SEMA6B, DSCC1, NARF, MITD1, APLN, CCN4, PRELP, KPNA2, PLXNA2, SLC6A6, CBX7, SKA3, CORO1C, P2RY8, SPI1, PCDHAC1, EIF2AK2, CENPI, PATL2, ADAM12, MOXD1, CCR5, ANPEP, GABPB2, SLC1A6, EVI2A, NEFL, GNLY, FEN1, GPD1, CCM2L, DMTN, MYO1A, CHRM4, LPIN1, NBN, IL1RAP, MELK, CRLF1, LY96, EEF1A2, ATP1B1, CENPK, ASS1, ENTPD7, SEC24D, FLT1, SLC6A9, IFITM3, ARHGAP24, SLC20A1, PARVB, CCN1, FABP7, PPP2R2C, STC2, ACTN1, KCNAB2, ADD2, LYN, NTM, FOS, MALL, TMEM47, CAPG, EDNRB, SLC2A6, FUT7, FBLN7, UNC13D, CDH5, PLEKHD1, THEMIS2, PLCXD3, SOX10, SLC51A, MCM2, PDE1C, PSTPIP1, TUBB6, ACTB, PDGFB, ADGRG1, ITGA7, RERG, CNRIP1, MTFR2, ALDH18A1, PLA2R1, TAPBP, GUSB, CBX5, SLC25A33, CYTIP, ENTPD2, KIF23, P3H2, CPE, RRAD, PRCP, CD80, E2F8, OASL, CCN5, EXOC6, CD48, GASK1B, TIE1, WIF1, MYLK3, CMPK2, F8, DGLUCY, ISYNA1, TCIM, RASD1, GJC1, MYCT1, RBPMS2, RIN3, CENPO, HDC, TINAGL1, PPARA, MAD2L1BP, ATP6V1C2, PAPLN, TBXAS1, TFRC, EGFLAM, ACSL5, MLKL, IL1R2, C1R, PTPN6, CYP4V2, NPM3, MARCO, INPP5D, DHH, MDK, CCDC85A, DTX3L, FOSL2, ABCB6, FGR, PTX3, EPX, TLR3, ADAMTS1, IL20RA, NEBL, ECT2, CDC45, STOML1, HBA1, DLK2, HELZ2, RSAD2, OGFR, EFHD2, KIF18B, TBC1D8, CXCL14, HYAL2, HEY1, HTR7, PFKFB4, PIK3AP1, GDF11, CD24, HYAL3, TUBA3E, PPM1J, FOXP4, TP63, SMIM3, RIPPLY3, GJA4, NCKAP1L, STING1, LYPD6, APAF1, CD180, CMTR1, ASPA, UBE2C, PSTPIP2, ACOD1, ANO8, PHF11, ADRB2, HMMR, CNDP2, TOR4A, LPL, ANOS1, TAGLN, PARP9, NOS3, ADAMTS14, ANO1, CAMK2N1, CENPP, PLPP1, ANGPT1, SLC25A29, PCMTD2, SPNS3, CD34, ADAR, RCAN2, NRN1, CCR2, THRSP, CD164L2, ITGA3, TRAFD1, UGT8, IQGAP3, ENPP6, EFR3B, TUBB2B

Column: Table_3.xlsx-abdominal_adipose_tissue-E18_vs_E20
Caption: FDR <0.05 and log2|FC|>1. All the DEGs between different development stages are shown in **Supplementary Table S3**  DEGs list  Click here for additional data file
Genes (624): IVD, PM20D2, KIF23, KNTC1, ALPK1, CHAD, CLSTN3, HHLA2, P2RX2, BBOX1, OLFML1, DCBLD1, C5AR1, STMN1, BNIP3, ZBTB20, COL26A1, NKAIN4, C1QTNF7, PATL2, GLDC, ADAM12, HBE1, LOXL2, FABP3, CENPQ, KCNH5, ANK1, ISLR2, HSD17B11, DEPP1, SPI1, PLCB2, CDKN3, S100A6, GABRA3, LPL, PTTG1, AURKA, SGK3, CCNB3, NCAPG, ADAMTS13, LZTS1, PRODH, PNPLA1, HOXB9, FGL1, UPP2, TLCD2, FOXM1, FANCC, CENPK, SLC6A14, TLR5, CALCR, KLF9, MCM10, CYB5R2, COL8A1, TMEM121, B3GALT1, FZD3, HIF3A, ACP5, TM6SF1, PDGFA, VILL, GRIA1, CARD10, RAD54L, BRCA1, CTSS, PTGR2, NTRK3, RTN1, SLBP, CXCL14, LTBP2, NCAN, HMMR, TIAM2, SFXN5, UBE2C, MYO1F, TMEM72, MTCL3, DCLRE1B, RALYL, CIT, PIEZO2, LAMA2, VWA5A, DGAT2, TLCD1, TNFRSF6B, MEX3A, HPS5, CDH2, CENPV, HECW1, NTN4, UBE2T, DLGAP5, LYVE1, HBM, HPGD, PTPRN, FSCN1, CENPE, IFI30, RAB3C, ESPL1, TENM4, FREM3, TAAR1, ABCA12, IGSF21, KIF11, TMEM8B, RNF152, KLF5, CENPH, KLF15, TBC1D9, TRIM67, IGSF5, ADRA1A, LIG1, CELSR1, PLAU, RGS19, DIAPH3, ABCA9, CIP2A, DDHD2, RNF144A, LIFR, GADD45B, LMNB2, TLR7, COL14A1, KCNK4, DEPDC1B, TMTC1, TMEM109, ARSI, ARHGAP19, NR4A2, SERPINF2, RRM2, CHEK1, LRRN3, ACER2, WNT16, TRPV2, TSPAN15, GPR34, PCDH12, ADSL, CAMK2N1, NDC80, MMP9, C1QC, RAPGEFL1, EXO1, FGFR3, IGF2BP1, RTN2, MELK, SEPTIN12, F8, PROKR2, CREB3L1, CILP, GCNT4, LAMB4, PGAP4, FBXO39, TBC1D30, SDK2, F13A1, DNASE1L3, ABCB1, GPC3, CEMIP, ATG9B, PPP1R3E, NOBOX, CCR2, TUBB3, UPK3A, NTN3, BSN, KIF18B, SPTB, GNG2, KLF13, HJURP, RAB44, ADAMTS15, KPNA2, DBN1, C1QA, PRIMPOL, KCNMB2, RASL11A, FKBP5, ARHGEF37, ACACB, CPEB1, SH3PXD2A, PKIB, TOP2A, BCL2A1, CLSTN2, CHCHD10, DCX, IL15, ESM1, DBNDD2, KCNK18, ENTPD3, MTUS2, AMER3, NUF2, GCAT, TGM2, CCDC102B, ISOC1, AMT, CENPF, ADGRB1, MAP2K6, PTX3, FILIP1L, NCF1, METRN, NT5DC3, SKA3, CHRDL2, ADAMTS18, SFXN2, TRAIP, TULP1, KIF14, VEGFD, GABARAPL1, HBA1, TMEFF1, E2F7, TWIST2, TNN, FGF16, MTFR2, CENPL, ALOX5AP, SLC35F4, CYP1A1, PRR5, TGM3, TMOD4, PGF, SMC2, CEBPD, CDH8, BEND7, NETO2, NPTX1, NR4A1, CDH7, E2F2, RHCE, DIO3, ARHGAP30, PCDH7, LAMA1, MYOC, LIPC, PSAT1, HCN3, FST, PHF21B, IL18R1, ANLN, TMEM151B, TSPAN13, NSUN3, FNDC4, MPP1, PI3, PLEKHN1, IP6K2, AKAP5, CSRP1, TFRC, VWA5B1, SLC6A1, PRSS12, SLC4A8, ALDH1A2, BBS2, C1QB, CLEC3A, CD101, SOX12, PCK1, SELP, POLQ, KERA, SLC45A4, CMTM6, LBP, GPR65, BMP4, GREM2, OLFM1, ABHD6, MMD2, FAM171A2, ETNPPL, E2F8, LY86, FGFR2, MTSS2, AMY2A, LCAT, BUB1, MMEL1, ANO3, GINS2, SLC25A47, C1QTNF1, CYGB, RNF157, BUB1B, PI15, PHGDH, DCSTAMP, CPED1, BMAL2, ADAM22, LOXL1, ST8SIA2, CPLX2, ANOS1, CDH20, ASAP3, SLC35F1, LOXL3, PTGDS, PAMR1, MAP1B, NELL1, FBXL8, NCAPH2, SH3BGRL2, GK, ADM, CRISPLD2, GJB2, KIF24, CENPW, DEPDC1, RASD1, RASSF5, PARVB, EPS8L2, DNAH10, VWCE, IL33R, CENPO, PNPO, CENPI, CADM3, C7, LGALS3, SELPLG, ADRB3, ACSL1, P3H2, KIF6, ALDOB, ETNK2, RASSF9, CCDC169, PRCP, TPST1, KCNIP1, BARD1, SCGN, PRDM1, SFRP4, PRC1, ADAMTS14, AJAP1, CBS, LRATD2, BIRC5, MAP3K6, APLNR, ECT2, OCA2, FASN, SYNPO2, CD9, TP53TG5, PIK3IP1, KNL1, NUSAP1, RBP7, FHOD3, CCNA2, KIF15, THRB, APOA1, CD109, SREBF1, MASTL, TTK, RACGAP1, INCENP, ZGRF1, ACE, AASS, THSD7B, GAS2L3, GRHL3, NFAM1, DHTKD1, MCM3, MRAP, UNC5A, TMPRSS13, MACROH2A2, KNSTRN, F11, B4GALNT4, INTU, DLGAP2, ENGASE, EML6, ATP1B1, CTH, RRAD, RNASE6, SLC35E4, PXDNL, GPR158, HAO2, ANAPC10, PLXDC2, ELN, CSF3R, PBK, ABCC4, SLC2A4RG, SHCBP1, ADAMTSL5, STRIP2, NCAPG2, CDK1, NGFR, USP12, AKR1D1, CENPC, CENPU, TTLL1, PITX2, FAM167A, PTPRF, CDCA3, CLDN1, PPP2R2C, LHFPL5, CEP57L1, NGEF, MGLL, SLC19A3, THBS4, MCM4, HMGB2, TUBAL3, PGPEP1, TRIB1, LGALS2, CDC20, KIF20B, PCLO, CDCA7, AOAH, CYP4V2, NALCN, SLC24A2, ARL11, VEPH1, DHCR24, TNFRSF25, MCTP1, UHRF1, LYPD1, IL34, CNTFR, NKIRAS1, AFF3, DNA2, CACNA1H, ADM2, SLC30A10, ERCC6L, FANCD2, UCHL1, TINAGL1, IGFBP2, KLHL4, ITM2C, ZBTB7C, ACKR4, PACSIN3, WDR76, MEX3B, CKS1B, COL11A1, CELSR3, B4GALNT3, HRH1, CLSPN, RUMY1, DPF3, KIF20A, SGO1, OSTN, LCP2, SCUBE1, MGP, AGT, PLA2G2E, EDN1, SLC22A4, PGBD5, AHRR, PRAM1, GCNA, AGTR2, CD74, MAPK6, CCR5, ZMAT4, BARX2, COL22A1, KIF4A, CCDC15, RASA4, ALOX5, CKAP2, TMEM117, MAD2L1, EMILIN3, KCND3, SGIP1, C1QTNF12, SPATA13, NCAPH, GALC, CHRNA1, GPR157, IGF2, GTSE1, STC2, PODXL2, MKI67, TOX2, JAKMIP2, ACAT1, COL9A1, SERINC2, MYBL1, KCNC2, SOCS4, C14orf180, LRRC7, PSD2, PLK1, FMO3, WDHD1, CASKIN1, NES, ASPM, KCNE3, GNMT, HEMGN, CHGA, PTPRD, HLF, DGUOK, SHMT1, MRNIP, MTMR11, SLC11A1, PLK4, MSRB3, BPGM, SPAG5, PTPN3, PCOLCE2, APELA, TK1, CDC45, VNN1, MMRN1, S100A9, LGR6, TPX2, NCAPD3, VOPP1, CCNB2, GABRA2, AOX1, PTGFRN, PAK6, LRP2, TMEM140, CEP55, NR4A3

Column: Table_3.xlsx-abdominal_adipose_tissue-E20_vs_D0
Caption: FDR <0.05 and log2|FC|>1. All the DEGs between different development stages are shown in **Supplementary Table S3**  DEGs list  Click here for additional data file
Genes (413): RRAD, SHROOM1, TTC29, ELAVL2, CXCL14, HTR3A, FAM149A, DDIT3, SLC35F4, SLC22A16, EGFLAM, GFRA1, CYP11A1, SLC25A25, MALL, FAM13C, LONRF3, LGR5, PDLIM1, ATF3, NOTUM, ABCA12, EDA2R, TSKU, SLC15A2, GNAZ, ITGB3, SPACA9, KCNH5, AK8, RANBP3L, CLIC5, CD200R1L, HSPB1, TMEM132D, CADM3, PAQR8, ZNF804A, GRIK1, XKR6, SACK1B, KCNT2, PTGDS, NAB2, DUSP8, BBS10, HMCN1, WNT16, NT5DC3, RAB7B, CHST7, ABCA7, TTC8, IRF4, PROKR2, KLHDC8A, ASPN, SLC35D2, PDE8B, MYLK3, NMRAL1, TMEM61, TMC5, MLKL, OPCML, GSAP, AGTR2, SGO2, NADK2, CCDC80, PRSS35, AEN, SIPA1L2, FZD9, GPC4, DDHD2, DISP1, NOP16, TOR3A, STARD9, PNPLA3, GGT7, IL33R, CADPS, HSPA8, RHPN2, SHC2, HSPB8, LONRF1, ADGRB1, SLC35E4, SLC6A11, SEMA6D, ADAM22, EGLN3, WNT5B, RNF128, TP53INP1, LAMB4, ME3, PCLO, GLUL, EPGN, TUFT1, GPR157, KCND3, DDO, NOP2, PRKAR2B, SOX12, RIPPLY3, ADTRP, HIF3A, EML6, PTPRN2, SORCS1, ALDH7A1, EEF2K, OPTC, SEC14L5, KAZALD1, GLB1L, BDKRB1, CIB2, COMP, CD44, GK, XBP1, S100A4, LRRC70, EMP1, SLITRK1, MSC, TPTE2, TENT5C, TCEA3, RCAN1, PCGF3, REM1, PARM1, ACOX2, CCDC169, IL13RA2, PXDNL, LRRC3C, IDS, SOBP, CNR1, CNTN2, TPPP3, TUBA4A, CLMP, CHRNB1, CCN2, SLC5A6, PDLIM4, TES, SHC4, VWC2L, OSGIN1, NIPAL4, TNFSF4, LRRC3B, ADAM8, EEIG2, COL6A3, STON1, ACSL4, CAPN14, MSMP, DIPK1C, LSP1, CCN5, CPNE2, EZR, CDCA7L, DDX18, SRR, EPHA2, CHRDL1, CYSLTR1, CFAP221, CHRDL2, LMTK1, DES, LAMB3, THBS1, MDFI, GREM2, ZNF395, TNFRSF11B, ENTPD3, CHAC2, CSRP2, GPAT3, CKB, IGFN1, HOXB9, SMIM5, HVCN1, SLC35D3, BMP2, TIMP3, HSPB9, INHBB, CDKN1A, C1QTNF12, SCG2, SIAH2, DNAJC12, SINHCAF, RHOQ, C7, CRYM, PRELP, PRELID3A, DLK1, NR4A1, IL11, PMP2, PSD2, ZNF385A, PRLR, RCC1, PPRC1, TUBA4B, NUDT2, GLIPR2, CHSY1, ITIH5, SIRPA, NR4A2, HSPA2, GJB1, NR4A3, CYP17A1, RNF19B, GRIP2, DUSP5, ABCF2, TMTC1, ETV4, NLE1, IFT22, LMBR1L, TNC, IGFBP4, LYG2, MYOZ3, RPS6KA2, TCF7, SLC35G1, CDHR4, NPM3, RAB9B, SCTR, MAFF, HSD17B1, HARBI1, LDAF1, CPQ, DDIT4, LACC1, ATAD5, MAP10, ADGRG2, EDN3, UTP4, SCD5, SEZ6L, NES, ADORA2B, LGI2, MUSTN1, OPN3, HPS5, CAMP, FGFR3, SERPINB2, NPAS2, ATG13, HIGD1A, ANOS1, GCH1, SLC6A14, VDR, PNPLA2, NUBP2, F2RL1, CALML4, ATAD3A, SLC16A12, AQP9, PCSK6, CCKBR, PGPEP1, TM4SF18, AMY2A, DAO, VIPR1, GGT1, NDE1, KIAA1755, NUAK2, PGR, TMC1, CHID1, ALDH1L2, CHSY3, WNK4, EXOSC6, SUMF1, ITPA, B3GNT7, PSMG4, SHF, ADAMTSL3, GRAMD2B, CETN3, URB2, SBK1, DNAH3, CLIC3, SCD, TNIP2, FCER2, SLC25A48, TMPRSS9, ODC1, KCNJ15, RFX2, TNFRSF6B, PHLDA2, SHISA9, FKBP6, NIPAL2, TPPP, MAP7, A4GNT, DIO2, CXCR1, HSP90AA1, LCAT, HMOX1, SOD3, CHL1, CREB5, CBX7, PDE12, MINAR1, NME5, CYP1A1, FER1L6, RRP12, STC2, TBC1D2, SLC60A1, MCF2L, HRH2, NAT10, EPB41L4B, HSPH1, CDCP2, GPR65, TDO2, GRIA1, EML5, ADAMTS14, NFATC2, SLC22A3, ABCC8, KCNA2, RAD21L1, DOCK4, MGP, CCL26, TNFSF15, TMEM273, HNMT, DDAH1, USP6NL, B4GALNT4, NETO2, SDK2, LBH, GFRA2, ITGBL1, PLPPR5, CNTNAP1, ADAMTSL5, VWCE, DHCR24, DNAJA4, FBN2, SULT1B1, PPP1R3G, PLBD1, SLCO4C1, DNMT3B, WBP1L, LIPC, BMF, ECM2, SEMA3E, LRFN5, TFCP2L1, ARHGEF1, LRRTM4, MCEE, BCO1, CPPED1, PIK3IP1, MEX3A

Column: Table_3.xlsx-abdominal_adipose_tissue-D0_vs_D1
Caption: FDR <0.05 and log2|FC|>1. All the DEGs between different development stages are shown in **Supplementary Table S3**  DEGs list  Click here for additional data file
Genes (236): AMER3, COL28A1, GPR157, HAO2, VCAM1, MSC, IL13RA2, SCARB1, KCNN3, GFRA2, ARHGAP36, ADRA2A, CNRIP1, MST1R, TUBA4B, KCNA2, FGD4, HIF3A, PCSK6, SLC22A4, P3H4, MAMDC2, EPHA2, DKK2, FLNB, SGMS2, NPTX1, CLEC3A, FAM107B, ADAMTS4, ADORA2B, BCO1, PDXK, TPBGL, TIMELESS, BDKRB1, ZMAT4, PDPN, CHRDL2, C1QTNF6, TMEM140, CA2, DISP1, IL15, CENPH, FOSL2, AK8, FST, FERMT1, GASK1A, CREB5, NPAS2, TMEM47, CARD11, THBS1, PSD3, DDAH1, NR4A1, TMEM45A, FBN1, SLC22A3, COL6A3, RMI2, PHTF2, EDA2R, PLIN5, CHL1, TSHR, MIDN, LRRC32, SGO2, FGF10, APLN, HAS2, CKS1B, NTHL1, STC2, TNC, TTC28, HAVCR1, NOG, ANGPT1, VIPR1, NES, CCKBR, PPRC1, IL1R1, F5, CA13, ENTPD3, JUND, DOT1L, GMPR, NFATC2, CILP, ANXA8, BHLHE40, CFAP263, LPGAT1, CHCHD10, LPL, NCOR2, UBE2T, NPY4R, SOCS3, CAPN14, TNR, RBP7, ISM1, F2RL1, TMEM132E, BUB1, NFATC1, ST14, SINHCAF, TNFRSF6B, SEC14L5, IL33R, VCAN, LRFN5, SMIM3, CCR5, TIMP3, CD44, LAMA2, KIF18A, KCNB1, FAM174A, ADAMTS1, KCNJ2, ATF3, TGFBR3, PXDNL, PTCHD1, PTX3, YWHAH, HTR1A, COL12A1, NEK2, HACD4, CDKN1A, WDR41, NPTX2, SEMA3C, PAG1, COL7A1, IFFO2, NR4A3, DUSP8, HOXD9, NCAPG, AMY2A, RRM2, ARID5B, TUFT1, FRMPD3, PPP2R2C, DRAM1, RHPN2, TIPE1, CD109, COL8A1, KCNC2, SMOC1, SCG2, SH2D4A, HSPA2, RAB7B, TDO2, IL1RAPL2, IL36R, NTN1, HMOX1, CCN2, UBE2C, BMP6, MATN3, TENM3, EZR, SERPINB2, SEMA3F, RNF152, EMP1, RRAD, BLVRA, AVPR2, KRT14, RFX2, PINLYP, CFAP251, NUDT2, TNFSF4, LRRC70, EIF4E3, UGP2, PIK3CB, TUBB2A, EN1, ADAMTS8, SMC2, LYPD1, ABCA8, REEP4, RHOB, TMEM37, MYLK3, GPR34, RAMP3, TET2, MAPK6, SOBP, ADAM22, CMBL, CYSLTR2, TMEM273, SLC35E4, MC5R, APLNR, RXFP1, PASD1, PTGDS, CAB39L, TTC32, PPP1R17, MATN2, KLF4, STOML3, TYMS, ADTRP, KIF1A, LRP2, HOXC6, IFT22, LOXL2, NR1D1, B3GNT5
